Paper: PMC11343604 (part 1 of 2)
Gene lists read by software from the paper's tables and supplementary files (Rummagene). Names were converted to human gene symbols, whatever the organism studied; row order is not kept.

Column: jciinsight-9-180907-s038.xlsx-Addit__File4-Unnamed_1
Genes (837): A2ML1, AADACL3, ABCA13, ABCB6, ABCD1, ABHD5, ABL2, ABLIM1, ACAP3, ACAT2, ACOXL, ACTA2, ACTC1, ACTG2, ACTL8, ADA, ADA2, ADAM12, ADAMTS12, ADAMTS16, ADARB2, ADGRE2, ADGRE3, ADGRL2, ADIPOQ, AHNAK, AICDA, AIFM2, AKR1B10, AKR1E2, AKTIP, ALAS2, ALDH1L2, ALDH7A1, ALS2CL, ALX1, ANGPT1, ANKRD31, ANKRD34B, ANKRD45, ANKUB1, AOAH, APLNR, APOBEC3F, APOBEC3H, APOC1, APOE, AQP9, ARHGAP32, ARHGEF12, ARL2BP, ARL4D, ARRDC3, ASB11, ASF1B, ASIP, ASPG, ASPHD1, ASTL, ATG16L2, ATP10D, ATP1A3, ATP6V0D2, AWAT2, B4GALNT1, BARX2, BASP1, BCAN, BCL2A1, BCL2L10, BCO2, BDKRB2, BEST1, BEX5, BIRC3, BMF, BMPER, BOK, BRINP1, BSPRY, BTRC, C10orf90, C19orf38, C1QBP, C1QTNF6, C1RL, C1orf54, C4orf50, C5AR1, C5orf58, CA14, CABCOCO1, CACNA1B, CACNA1F, CAGE1, CALB1, CALCR, CALML3, CAMK1D, CASQ2, CASS4, CAST, CASTOR1, CBS, CCDC127, CCDC15, CCDC177, CCDC57, CCDC6, CCDC85C, CCDC9B, CCL3, CCL4, CCL8, CCR1, CCR5, CCR7, CCR8, CD163, CD164L2, CD22, CD276, CD300A, CD300E, CD300LF, CD70, CD79B, CD80, CD86, CDC25C, CDC42BPG, CDCA8, CDH4, CELSR3, CENPU, CEP15, CHI3L2, CHRNA6, CHRNB2, CIBAR1, CIBAR2, CIMAP2, CIPC, CITED4, CLC, CLEC12A, CLEC12B, CLEC1B, CLEC4A, CLEC4C, CLEC4D, CLEC4E, CLIC3, CLINT1, CLIP4, CLVS1, CMKLR1, CMKLR2, CNN1, CNTN1, CNTN2, COL11A1, COL22A1, COL24A1, COL5A2, COMT, COX6B2, CPLX2, CPNE4, CREG2, CROT, CSAG2, CSAG3, CSF2, CSF2RB, CSRP1, CST1, CTCFL, CTHRC1, CTSZ, CUL3, CXCL13, CXCL14, CXCR1, CYB5A, CYB5R2, CYSLTR2, CYTH4, CYTIP, DCT, DDX60L, DEGS2, DENND3, DES, DHFR, DHRS4, DHX32, DISC1, DLEU7, DMP1, DNAH2, DNAJB2, DNAJC19, DNAJC9, DNASE2, DNER, DNM3, DOCK3, DPEP1, DRGX, DSCAM, DSPP, DSTN, DTX1, DUOX1, DUOXA1, DUSP9, DYNLT3, E2F3, E2F7, EEF1A1, EEF1G, EHD3, EI24, EIF2AK2, EIF3C, EIF3CL, EIF3F, EIF3L, ELOVL2, EMILIN2, EMILIN3, EML1, ENDOU, EPB41L4A, EPGN, EPHA4, ERBB2, ERO1B, ESRP2, EVI2B, F12, FAAP24, FABP7, FAM135A, FAM149B1, FAM178B, FAM219B, FAP, FASN, FCER1G, FCGR2A, FCGR2C, FCGR3A, FCRLA, FEZF1, FGF12, FGFBP1, FGR, FHDC1, FHL1, FHL5, FILIP1L, FKBP11, FOXD1, FOXL2, FPR2, FPR3, FRMD8, FST, FTH1, FTHL17, FTL, FXR1, FYCO1, FZD2, G0S2, GAL, GAREM2, GARIN4, GARIN5B, GAS7, GATD1, GBE1, GCA, GCK, GCLM, GCNT4, GCOM1, GEMIN4, GFOD2, GGT5, GID8, GLRA2, GLYATL3, GMPR, GPR141, GPR158, GPR15LG, GPR85, GREM2, GRIK2, GRIP2, GSAP, GSTA4, GSTT2B, GTF3A, GTSF1, H2AZ2, H2BC11, H2BC17, H3C11, H3C6, H4C1, H4C2, HADH, HAVCR2, HCAR3, HCLS1, HCST, HDAC4, HECTD1, HELB, HENMT1, HES5, HEXA, HK3, HMGCR, HMGCS1, HPN, HRAS, HRH4, HSD11B1, HSD17B14, HSPB1, HSPB8, HTRA4, ICAM1, ID1, ID3, IFIT1, IFIT2, IFITM1, IFNE, IGF2, IGF2BP1, IGF2BP3, IGFBPL1, IGFL1, IGSF1, IL11, IL17RC, IL18RAP, IL1B, IL1R2, IL24, IL2RA, IL32, IL3RA, IL4I1, IL7R, IMP3, IMPDH2, INHBA, INHBB, INKA1, INPP5A, IP6K1, IQCN, IRF4, ISG20, ITGA2B, ITGAX, JAK3, JAKMIP3, KAT2B, KCNA2, KCND3, KCNH3, KCNIP1, KCNJ16, KCNK12, KCNMB3, KCNS1, KCTD11, KHDC1L, KIF1A, KIF1C, KIFBP, KLHL18, KLHL24, KLHL25, KLHL30, KLHL35, KLK11, KLK12, KLRD1, KLRK1, KMT5A, KRT2, KRT38, KRT72, KRT73, KRT85, KRT9, KY, LAG3, LAMB3, LAMB4, LAMC2, LBP, LCP2, LEMD1, LEP, LHX9, LILRB4, LIMCH1, LMAN1L, LOC105375816, LOXL2, LPIN3, LPL, LRBA, LRCH3, LRRC55, LRRC63, LTF, LY96, LYPD3, MAB21L3, MAGEA1, MAGEA10, MAGEA2B, MAGEA3, MAGEA4, MAGEA6, MAGEA9, MAGEA9B, MAP2K2, MAP2K4, MAP3K19, MAPK7, MAPKAPK3, MATN3, MBOAT2, MCEMP1, MCHR1, MCUB, MED18, MELTF, METAP1, METTL9, MFAP2, MFSD11, MGAM, MIB2, MID1, MKNK2, MLANA, MLH1, MMAB, MMP1, MMP12, MMP3, MMP9, MNDA, MON1A, MPZL2, MREG, MROH2A, MS4A6A, MSMO1, MSR1, MT1F, MT2A, MVD, MVK, MYH11, MYL9, MYO1F, MYO3A, MYZAP, NALF2, NBEAL2, NCS1, NDRG4, NDST1, NDST3, NEBL, NEFH, NES, NFAM1, NIPAL1, NKPD1, NKX2-5, NLRC4, NLRP3, NLRP7, NLRX1, NME8, NMU, NOS1, NPBWR1, NPHP3, NPL, NPM2, NRCAM, NRIP3, NSDHL, NSG1, NT5DC2, NTS, NUAK2, NUDT8, NWD2, OAT, ODAM, OGDHL, OLR1, ONECUT2, OR13H1, OR3A1, ORMDL3, OSM, OVCH2, OXTR, P2RY2, P4HA1, PAEP, PAGE2, PAIP2B, PANX2, PARD3, PATL2, PAX3, PBRM1, PCDH11Y, PCDHB9, PCED1B, PCSK2, PDCD1LG2, PDE4B, PDE6G, PDE7A, PDE9A, PGAM2, PGAM4, PGGHG, PHACTR1, PIM2, PITHD1, PKIA, PKP3, PLA2G7, PLAUR, PLCD1, PLEK, PLEKHG1, PLEKHH3, PLIN1, PLPP4, PLXNA2, PLXNB1, PLXNC1, PMEL, PNPLA5, PNPLA7, POLD2, POPDC3, POSTN, POTEF, POU4F1, PPP1R3C, PPP1R7, PPP4C, PPP4R4, PRAME, PRDX2, PRICKLE2, PRIM1, PROK2, PRR9, PRRX1, PRXL2A, PSG5, PTGIR, PTGS2, PTP4A3, PTX3, PUSL1, PXDN, PXN, QARS1, RAB24, RAB25, RAB30, RAB39A, RAB42, RAB9B, RAET1E, RAET1G, RAF1, RAP1GDS1, RAPGEFL1, RARG, RASAL1, RASGEF1A, RASGRF1, RASSF4, RBM15B, RCBTB1, RET, RGS18, RGS5, RHOF, RIBC2, RMND5B, RNASE10, RNF141, RNF175, RNF212, RNF224, ROS1, RPA1, RPA2, RPE65, RPL13, RPL13A, RPL18A, RPL4, RPL7A, RPLP0, RPS15, RPS3A, RPSA, RPSA2, RRAGA, RRAGD, RSRC1, RUBCNL, RUNX3, SAMD3, SAMSN1, SASH1, SC5D, SCD5, SEMA3F, SERPINA10, SERPINA3, SERPINA5, SERPINA9, SERPINB10, SERPINB13, SERPINB3, SERPINE1, SERPINH1, SERPINI1, SETD7, SEZ6L2, SH3GLB2, SHISA2, SHOX2, SHQ1, SIGLEC1, SIGLEC10, SIGLEC14, SIRPB2, SIX4, SLAMF8, SLC11A1, SLC15A3, SLC16A7, SLC1A2, SLC22A4, SLC24A2, SLC25A10, SLC2A14, SLC2A3, SLC39A14, SLC44A2, SLC46A1, SLC5A12, SLC6A12, SLC7A7, SLCO1A2, SLCO1B3, SLCO2B1, SLCO4C1, SLFN13, SLIT1, SLITRK2, SLMAP, SLN, SMAD6, SMC1B, SMIM5, SMOC1, SNAI1, SNAP25, SNX10, SOAT1, SORBS1, SORT1, SOX10, SOX30, SOX5, SPACA9, SPAG17, SPATA18, SPATC1, SPI1, SPIB, SPOCK2, SQLE, SRSF9, SSTR2, SSTR3, SSU72, ST6GAL2, STAG3, STC2, STK25, STMN1, SUCNR1, SULT1A2, SUMF1, SVIL, SYCP2, SYCP2L, SYNJ2, SYNM, SYT8, TAF7L, TAL1, TAS1R1, TBC1D3D, TBC1D3E, TBC1D3G, TBC1D3K, TBC1D3L, TCERG1L, TCHH, TCN1, TCP11, TDO2, TDRD1, TDRD12, TDRD6, TEAD2, TECR, TENT5B, TFEC, TGFBI, TGM3, TGM5, TH, THEMIS2, THOC6, THRB, THRSP, THSD4, TIMP1, TLR1, TLR4, TLR8, TLX1, TLX2, TM7SF2, TMED3, TMEM140, TMEM150C, TMEM184A, TMEM200A, TMEM39A, TMEM52B, TMEM97, TMSB15A, TNFAIP6, TNFAIP8, TNFSF14, TNS3, TOLLIP, TOM1L2, TPD52L1, TPM2, TPP1, TPPP3, TRAF1, TRAM2, TREM1, TRIM16, TRIM55, TSPAN5, TSPEAR, TTC22, TTC32, TUBA1A, TUBA4A, TUBAL3, TULP2, TYROBP, UBE2T, UCHL1, ULK3, UNC13A, UNC13D, UNC5B, UPK1B, USP18, VANGL1, VPS26B, WDR72, WDR86, WIPF1, WNT2, XRCC5, YBX2, ZFP28, ZFR2, ZFYVE21, ZKSCAN8, ZNF114, ZNF132, ZNF185, ZNF281, ZNF300, ZNF385C, ZNF469, ZNF541, ZNF556, ZNF618, ZNF654, ZNF697, ZNF710, ZRSR2, ZSCAN21, ZSCAN31

Column: jciinsight-9-180907-s040.xlsx-Hoja1-Additional_file_6
Genes (30): ACER1, AQP3, BCL11B, CASP14, CDSN, DNASE1L2, EXPH5, KRT1, KRT10, KRT76, LCE1A, LCE1B, LCE1C, LCE1D, LCE1E, LCE1F, LCE2A, LCE2B, LCE2C, LCE2D, LCE4A, LCE6A, LIPM, LIPN, LORICRIN, PITX2, POU2F3, POU3F1, SPRR4, TGM3

Column: jciinsight-9-180907-s040.xlsx-Hoja1-Unnamed_1
Genes (68): BANK1, BIRC3, BLK, BTK, BTN1A1, BTN2A2, C4A, C4B, C4BPA, C4BPB, C5AR1, C7, CCR7, CD19, CD22, CD300A, CD38, CD4, CD40, CD79A, CD79B, CD8A, CFP, CLEC4E, CR1, CR1L, CR2, CTLA4, FCN1, FCRL3, FGR, FPR1, FPR2, IRF4, ITK, KLHL6, KLRD1, LAPTM5, LAT2, LCP2, LILRB4, LY96, MNDA, MS4A1, NCKAP1L, NFAM1, NLRP6, NR1H3, PDE4B, PIK3AP1, PIK3CD, PLCG2, PRKCB, PTPRC, PTPRJ, PYHIN1, RFTN1, SCIMP, SH2B2, STAP1, TASL, THEMIS2, TLR10, TLR4, TLR6, TLR9, TRIM15, ZBP1

Column: jciinsight-9-180907-s040.xlsx-Hoja1-Unnamed_2
Genes (85): ACTL6A, ANAPC11, ANLN, ATAD5, AURKA, AURKB, BARD1, BIRC5, BLM, BRCA1, BUB1, BUB1B, BUB3, CCNA2, CCNB1, CCNB2, CCNE1, CCNE2, CCNF, CDC20, CDC25A, CDC6, CDC7, CDCA5, CDCA8, CDK1, CDK2, CDK4, CDKN3, CDT1, CENPE, CHEK1, CKS1B, CKS2, CLSPN, DBF4, DLGAP5, DONSON, DTL, E2F1, E2F2, E2F7, EIF4EBP1, ESPL1, EZH2, FBXO5, FOXM1, GEN1, GTSE1, HASPIN, KNTC1, MAD2L1, MASTL, MELK, MNAT1, MTBP, NABP2, NDC80, ORC1, PKMYT1, PLK1, POLE, RAD21, RAD51C, RBBP8, RBL1, RCC2, RFWD3, RPA2, RRM1, RRM2, SASS6, SKP2, SPC24, SPC25, SPDL1, STIL, TACC3, TOPBP1, TRIP13, TTK, UBE2C, UBE2S, ZWILCH, ZWINT

Column: jciinsight-9-180907-s042.xlsx-Hoja5-Additional_file_8; jciinsight-9-180907-s042.xlsx-Hoja5-Unnamed_4
Genes (1251): A2ML1, ABCD2, ABHD5, ABI3, ABLIM1, ABTB2, ABTB3, ACAP1, ACSL5, ACTA2, ACTC1, ACY3, ADAM15, ADAM19, ADAM22, ADAM28, ADAMDEC1, ADARB2, ADCY5, ADCYAP1, ADH1C, ADM2, ADORA2A, ADPRH, ADRA1B, AFAP1, AGAP2, AGPAT4, AGT, AGTR1, AHNAK2, AICDA, AIM2, AK4, AKAP5, AKAP7, AKNA, AKR1A1, AKR1B10, AKR1B15, AKT3, ALDOA, ALDOC, ALOX12, ALOX5, ALOX5AP, ALS2CL, AMPH, AMZ1, ANKRD10, ANKRD18B, ANKRD37, ANKRD44, ANKRD9, ANXA6, AP1M2, APBB1IP, APLP2, APOBEC3D, APOBEC3F, APOBEC3G, APOBEC3H, APOBR, APRT, ARHGAP15, ARHGAP23, ARHGAP25, ARHGAP4, ARHGAP40, ARHGAP9, ARHGDIB, ARHGEF16, ARHGEF35, ARHGEF5, ARHGEF6, ARL4D, ARPC1A, ARSB, ASB2, ASRGL1, ATL3, ATM, ATP2A3, ATP2C2, ATP6V0D1, ATP8A1, ATP8A2, ATP8B4, B3GNT4, B3GNT8, B4GALNT2, B4GALT6, BACH2, BAG2, BAG3, BATF, BCAS4, BCL2A1, BCL2L10, BCL2L14, BCL2L15, BDKRB1, BDKRB2, BFSP1, BFSP2, BHLHE41, BIK, BIN1, BIN2, BMF, BMPER, BNC1, BNIP3, BOK, BOP1, BRD7, BSPRY, BTK, BTLA, BTN2A2, BTNL9, C11orf21, C15orf62, C16orf89, C19orf38, C1R, C1S, C1orf116, C1orf210, C2CD2, C6orf132, C6orf141, CA12, CA2, CACNA1F, CACNA1H, CADPS2, CALB2, CALM1, CAMK2N1, CAMK4, CAMSAP3, CARD6, CARD8, CASQ2, CBLN3, CCDC28B, CCDC71L, CCDC85C, CCL19, CCL4, CCL5, CCNE1, CCNJL, CCNK, CCR2, CCR4, CCR5, CCR6, CCR7, CCR8, CD109, CD180, CD19, CD2, CD200, CD200R1, CD22, CD226, CD24, CD244, CD247, CD27, CD28, CD300A, CD37, CD3D, CD3E, CD3G, CD4, CD40, CD40LG, CD48, CD5, CD52, CD53, CD6, CD69, CD7, CD74, CD79A, CD79B, CD83, CD84, CD8A, CD8B, CD9, CD96, CDA, CDC42BPB, CDC42SE2, CDH1, CDH2, CDH3, CDK18, CDK5R1, CDKL2, CDS1, CELF2, CEP85L, CES2, CFL2, CFP, CGN, CHD7, CHGB, CHMP1A, CHMP4C, CHPT1, CHRNA7, CHST11, CIITA, CILP2, CKMT1A, CKMT1B, CLCA2, CLCN4, CLDN14, CLDN17, CLDN3, CLEC10A, CLEC12A, CLEC17A, CLEC2D, CLEC4A, CLIC2, CLIC3, CLIC5, CLIP3, CLMB, CLMP, CLTB, CMC2, CMIP, CMKLR1, CNGB1, CNIH4, CNR2, COBLL1, COL19A1, COL22A1, COL4A3, COL4A4, COL8A1, COL9A1, COL9A2, COMTD1, CORO1A, CPVL, CR1L, CR2, CRABP2, CRB3, CREB3L1, CRIP3, CRTAM, CSF1R, CSF2RB, CSMD1, CST7, CSTA, CTAGE4, CTLA4, CTSE, CTSO, CTSS, CTSW, CTTN, CWH43, CXCL13, CXCR2, CXCR3, CXCR4, CXCR5, CXCR6, CXXC4, CXorf65, CYBB, CYFIP2, CYP26B1, CYP4V2, CYP51A1, CYSLTR1, CYTH4, CYTIP, DAB2, DACT1, DBH, DBI, DCC, DCUN1D3, DDX28, DDX3Y, DEGS2, DENND2A, DENND3, DERL3, DGKH, DHCR24, DHCR7, DLGAP1, DMRTA2, DNAH7, DNAJA2, DNAJB1, DNMBP, DOCK10, DOCK2, DOCK8, DOK1, DOK2, DOK5, DPF1, DRAM1, DRD1, DSC2, DSG3, DSTN, DUOX1, DUSP7, DVL1, E2F5, EBF4, EBPL, ECE1, EFCAB6, EHF, EIF1AY, EIF6, ELL2, ELMO1, ELMO3, ELOVL1, ELOVL2, EMILIN1, EMILIN2, ENDOD1, ENPP1, ENPP2, ENPP4, ENPP6, ENTPD2, EOMES, EPB41L2, EPB41L4B, EPGN, EPHA1, EPHB3, EPHX3, EPN3, EPS8L1, ERBB3, EREG, ERVMER34-1, ESRP2, ETS1, ETV1, EVI2A, EVI2B, EVPL, EVPLL, EXOSC6, EYA1, EYA4, F2RL1, F5, FAAH2, FABP5, FADS3, FAHD1, FAM110C, FAM149A, FAM162A, FAM171A1, FAM180A, FAM78A, FASLG, FASN, FBLIM1, FBXO2, FCAMR, FCER2, FCGR2C, FCRL1, FCRL4, FCRL5, FCRL6, FDCSP, FDFT1, FERMT3, FGD2, FGF11, FGFBP1, FGFR3, FGFRL1, FGL2, FJX1, FKBP1B, FLI1, FLRT3, FLT3, FMNL1, FMNL3, FMOD, FN1, FOSL1, FOXF2, FOXP4, FRMD1, FRMD3, FRMD6, FUT1, FUT4, FUT7, FYN, FZD2, GAB3, GALNT12, GAS2, GATA6, GBP4, GBP6, GCNT1, GDPD3, GFOD1, GFOD2, GGA2, GGT6, GIMAP1, GIMAP2, GIMAP4, GIMAP6, GIMAP7, GIMAP8, GIPC1, GJB2, GJB5, GJB6, GLI1, GLI2, GLIS3, GLRX2, GLRX5, GLTP, GMFG, GNA15, GNG2, GNGT2, GOLT1A, GOT2, GPC4, GPR132, GPR141, GPR153, GPR15LG, GPR171, GPR174, GPR35, GPR55, GPR65, GPR87, GPRIN3, GPSM2, GPSM3, GPT2, GRAMD1A, GRAP2, GRB7, GRK5, GRM4, GSDMC, GSTP1, GSTZ1, GYPC, GZMA, GZMH, GZMK, GZMM, HADH, HAPLN3, HAS3, HBEGF, HCK, HCLS1, HCST, HDX, HEBP2, HEPH, HEPHL1, HES2, HHIP, HIGD1A, HILPDA, HK2, HLA-DMA, HLA-DMB, HLA-DOA, HLA-DOB, HLA-DPA1, HLA-DPB1, HLA-DRA, HLX, HMGCS1, HMOX2, HOOK1, HOXB13, HOXB9, HRH2, HSBP1L1, HSD17B8, HSH2D, HSPA1B, HSPA6, HSPB1, HTR1D, HVCN1, ICA1, ICAM1, ICAM2, ICAM3, ICOS, IFI27, IFNG, IGF2, IGF2BP1, IKZF1, IKZF3, IL10RA, IL12A, IL12RB1, IL15, IL17RE, IL17REL, IL18R1, IL18RAP, IL20, IL21R, IL22RA2, IL27RA, IL2RA, IL2RB, IL2RG, IL36G, IL36RN, IL4I1, IMPDH1, INPP5D, INSIG1, INSM1, IPCEF1, IQGAP2, IRF1, IRF4, IRF8, ISG15, ITGA4, ITGAL, ITGAM, ITGB2, ITGB3, ITGB7, ITK, ITM2C, ITPKC, ITPR1, IVL, IZUMO4, JAG1, JAK2, JAK3, JAKMIP1, KAZN, KCNA2, KCNA3, KCNB2, KCNH2, KCNJ10, KCNK10, KCNK6, KCNMA1, KCNMB1, KCTD11, KDELR3, KDM5B, KIAA1671, KIF13A, KIF1C, KIF21B, KIF26B, KIFC3, KLB, KLF10, KLF12, KLF5, KLHL14, KLK10, KLK11, KLK12, KLK13, KLKB1, KLRB1, KLRG1, KLRK1, KRT17, KRT3, KRT6A, KRT6B, KRT6C, KRT75, LAD1, LAG3, LAPTM5, LAX1, LBH, LCK, LCP1, LCP2, LDHD, LDLR, LEO1, LGALS9, LGALS9C, LGR5, LIMA1, LIMD2, LIPE, LIX1L, LLGL2, LPAR5, LRG1, LRP11, LRRC25, LRRC66, LRRN1, LRRN2, LST1, LTB, LTF, LXN, LY6D, LY86, LY9, LYPD1, MAFF, MAGEA1, MAK, MAL2, MAP3K8, MAP3K9, MAP4K1, MAP7, MAP9, MAPK13, MAPK15, MAPK4, MAPK6, MBOAT2, MCOLN2, MDFI, ME1, MEI1, MESP2, MFSD2A, MGAT3, MGAT4A, MGLL, MGST2, MILR1, MKNK2, MMP9, MNDA, MPEG1, MPHOSPH6, MPP7, MPZL2, MREG, MS4A1, MSMO1, MSX2, MTUS2, MUC12, MUC2, MUC5B, MVD, MVK, MXD1, MYB, MYBL1, MYL9, MYO1F, MYO1G, MYO1H, MYOF, MYOM3, MYOZ1, MZB1, N4BP1, N4BP3, NAA20, NAE1, NALF1, NALF2, NBEAL2, NCCRP1, NCF4, NCKAP1L, NDNF, NEDD9, NEFL, NEFM, NEK6, NELL2, NEURL1B, NEURL3, NFAM1, NFIA, NFKB2, NFKBIE, NFKBIZ, NHLH2, NINJ2, NIPAL1, NIPAL2, NKG7, NKX2-3, NKX2-5, NLGN4Y, NLRC3, NLRX1, NMU, NOL4, NOTCH2, NPM3, NPTN, NR2C2AP, NR2E1, NR2F2, NR2F6, NR3C2, NRAP, NRXN2, NRXN3, NTN3, NTN4, NUDT10, NUDT8, OAF, OGFOD1, OPTN, ORAI2, ORMDL2, OTOP2, OTOP3, OVOL1, P2RY1, P2RY10, P2RY12, P2RY13, PACSIN3, PADI2, PAK6, PANX2, PAPSS2, PAQR5, PAQR8, PARD6A, PARM1, PARP11, PARP15, PAWR, PAX7, PCDH1, PCDH18, PCDH19, PCYT1A, PDE4B, PELI2, PERP, PFKFB2, PFKFB4, PGAM1, PGM2, PGPEP1, PHGDH, PHLDB3, PHOSPHO1, PIK3CG, PIK3R5, PIK3R6, PIM1, PIM2, PIWIL4, PKDCC, PKHD1, PKIG, PKP3, PLA2G2D, PLBD1, PLCB1, PLCB2, PLCB4, PLCD1, PLCD3, PLCH1, PLCL1, PLCL2, PLD4, PLEK, PLEKHN1, PLIN3, PLIN5, PLK2, PLK3, PLS3, PLXNA2, PNMA3, PNMA5, PNOC, PODNL1, POLH, POPDC2, POR, POU2AF1, PPARD, PPFIBP2, PPL, PPM1K, PPP1R13L, PPP1R14B, PPP1R16B, PPP4R4, PRAME, PRDX1, PRDX5, PREX1, PRF1, PRKACB, PRKAR2B, PRKCA, PRKCB, PROM1, PROM2, PRR15, PRR15L, PRR5L, PRSS27, PRSS8, PRTFDC1, PSG4, PSTPIP1, PTGER4, PTK6, PTPN13, PTPN22, PTPN7, PTPRC, PTPRCAP, PTPRJ, PTPRT, PTS, PTX3, PYGL, PYHIN1, RAB25, RAB26, RAB27B, RAB33A, RAB37, RAB38, RAB39B, RAB42, RAC2, RAET1E, RAET1G, RAET1L, RANBP17, RASA3, RASAL3, RASD2, RASGRP3, RASSF2, RASSF4, RBFOX1, RBM24, RBMS3, RCOR1, RCSD1, RDH13, REEP4, REEP6, RELB, REM1, RENBP, REXO2, RFTN1, RFX5, RGS18, RGS5, RGS9, RHBDL2, RHCG, RHOBTB2, RHOD, RHOH, RHOV, RIN1, RIPK4, RMND5B, RNASE4, RNASE6, RNF157, RNF168, RNF223, RNF44, ROR2, RORB, RP1L1, RPL22L1, RPS6KA5, RTN1, RTN4, RUFY4, RUNX3, RUSC1, RYR3, S100A10, S100A12, S100A14, S100A16, S100A3, S100A7, S100A7A, S100A8, S100A9, SACK1A, SACK1B, SACK1F, SACK1H, SAMD10, SAMD3, SAMSN1, SARDH, SASH1, SASH3, SBDS, SCD, SCEL, SCG2, SCML4, SCNN1A, SCNN1G, SDC1, SDC3, SDCBP2, SEC14L2, SEL1L3, SELENBP1, SELL, SELPLG, SEMA3A, SEMA4B, SERINC5, SERPINB13, SERPINB2, SERPINB3, SERPINB4, SERPINB5, SERPINB8, SERTAD2, SFMBT2, SFN, SH2B3, SH2D1A, SH2D3C, SH2D4A, SH2D5, SH3BP5, SH3D19, SH3KBP1, SH3RF2, SHANK2, SIAH2, SIGLEC10, SIGLEC5, SIM2, SIPA1L2, SIRPA, SIRPG, SIT1, SKAP1, SLA, SLA2, SLAIN1, SLAMF1, SLAMF6, SLAMF7, SLAMF8, SLC10A6, SLC15A2, SLC19A2, SLC20A2, SLC22A15, SLC22A4, SLC25A1, SLC25A23, SLC27A4, SLC2A1, SLC2A4, SLC2A6, SLC2A9, SLC35F2, SLC39A4, SLC3A2, SLC45A3, SLC4A4, SLC5A1, SLC5A10, SLC7A5, SLC7A7, SLC7A8, SLC8A1, SLCO1A2, SLCO2B1, SLCO5A1, SLFN11, SLFN12L, SLPI, SMPDL3B, SNX19, SNX20, SNX33, SNX9, SORBS1, SORCS2, SORT1, SOWAHA, SOX15, SOX30, SP140, SP5, SP8, SPARCL1, SPI1, SPIB, SPINK6, SPINT1, SPN, SPOCK1, SPOCK2, SPON1, SPRR1A, SPRR1B, SPRR2A, SPRR2B, SPRR2D, SPRR2E, SPRYD4, SREBF1, SRGAP3, SRGN, SRRM3, SRXN1, SSH3, SSPN, ST3GAL5, ST6GAL1, ST8SIA4, STAP1, STARD10, STARD13, STAT5A, STEAP4, STK33, STON1, STON2, SULF1, SUSD3, SYCP2L, SYCP3, SYNDIG1, SYT11, SYT13, SYT17, SYTL1, SYTL3, TACSTD2, TAGAP, TAGLN, TARP, TBC1D10C, TBC1D24, TBL1Y, TBX2, TBX21, TCAP, TCERG1L, TCL1A, TECR, TESC, TFCP2L1, TFEC, TFR2, TGIF2, TGM1, TGM6, THEMIS, THSD1, TIFAB, TIGIT, TIMD4, TIMM8B, TIMP1, TIPARP, TIPE2, TLR1, TLR10, TLR6, TLR7, TLR8, TLR9, TM6SF1, TMBIM1, TMC8, TMED3, TMEM108, TMEM134, TMEM141, TMEM144, TMEM150C, TMEM156, TMEM165, TMEM176A, TMEM176B, TMEM184A, TMEM200A, TMEM200C, TMEM229B, TMEM44, TMEM54, TMEM88, TMIGD2, TMPRSS11D, TMPRSS11F, TMSB4Y, TNFRSF13B, TNFRSF13C, TNFRSF17, TNFRSF1B, TNFRSF4, TNFRSF8, TNFRSF9, TNFSF13B, TNFSF4, TNFSF8, TNS3, TOM1L2, TOX, TOX2, TP53I11, TP53INP2, TPD52L1, TPM1, TPM2, TRAF1, TRAM2, TRAT1, TREX1, TRIB3, TRIM16, TRIM7, TRIP10, TRPA1, TRPC4, TSC22D1, TSPAN2, TSPAN5, TSPYL5, TTC22, TTC28, TTC39A, TTC9, TTLL12, TUBA4A, TUBB3, TUBB6, TUFT1, TXN, UBASH3A, UBASH3B, UBD, UBXN8, UCP2, UGT8, ULBP2, UNC5C, UNC79, UPP1, USP9Y, UTY, VAMP1, VAV1, VCAM1, VKORC1L1, VLDLR, VSNL1, VSTM2L, VTI1B, VWDE, WAS, WDFY4, WIPF1, WIPF3, WNK2, XCL1, XCL2, YWHAZ, ZAP70, ZBTB10, ZC3H12D, ZCCHC18, ZEB1, ZFHX2, ZFY, ZFYVE21, ZNF114, ZNF165, ZNF185, ZNF22, ZNF275, ZNF300, ZNF385C, ZNF552, ZNF583, ZNF618, ZNF683, ZNF732, ZNF80, ZNF804A, ZNF823, ZNF831, ZSWIM5

Column: jciinsight-9-180907-s042.xlsx-Hoja5-Unnamed_6
Genes (1415): A2ML1, AACS, ABCA12, ABCA7, ABCB6, ABCD1, ABCG4, ABHD12, ABHD17A, ABHD5, ABLIM1, ABR, ACAA1, ACACA, ACAD8, ACADVL, ACAP3, ACAT2, ACD, ACOX3, ACOXL, ACSBG1, ACTG1, ACTR1A, ADA2, ADAM12, ADAM15, ADAMTS12, ADAT3, ADD1, ADGRL2, ADIPOR1, ADK, ADORA2B, ADPRS, ADSS1, AHNAK, AIG1, AKR1B10, AKR7A2, AKT2, ALDH1L2, ALDH2, ALDH3B2, ALDH4A1, ALDH5A1, ALDH7A1, ALDH9A1, ALDOA, ALDOC, ALG9, ALOX12B, ALS2CL, AMFR, AMIGO3, AMMECR1, AMOTL1, ANKK1, ANKRD13D, ANKRD35, ANKRD54, ANO10, ANO8, ANO9, ANXA8L1, ANXA9, AOAH, AP1B1, AP2A1, AP4M1, APLNR, APOBEC3H, APOC1, APRT, AQP3, ARAP2, ARF5, ARG2, ARHGAP1, ARHGAP10, ARHGAP23, ARHGAP32, ARHGAP40, ARHGEF10L, ARHGEF12, ARHGEF19, ARHGEF37, ARHGEF9, ARL4D, ARL5A, ARMC5, ARPC1A, ARPC5L, ARRDC1, ARRDC3, ASAP3, ASF1B, ASPG, ATG16L2, ATG2A, ATG4B, ATG4D, ATG9A, ATL1, ATMIN, ATP10D, ATP1B3, ATP5F1A, ATP5IF1, ATP6AP1, ATP6V0D1, ATRIP, ATXN10, B4GALNT1, BAALC, BAIAP2, BAP1, BARX2, BBOX1, BCL2L10, BCO2, BDKRB1, BDKRB2, BDNF, BEST1, BICDL1, BICDL2, BIRC3, BLOC1S2, BMP7, BNIPL, BOK, BSPRY, BTBD6, BTRC, BZW2, C14orf132, C19orf38, C1RL, C1orf122, C1orf198, C1orf21, C1orf54, C22orf23, CACNA2D3, CACNB3, CAGE1, CALB1, CALML3, CALML5, CAMK1D, CAMKK1, CAMLG, CAMSAP1, CAMSAP3, CAPN1, CARD14, CARD6, CASKIN1, CASS4, CASTOR1, CASZ1, CAVIN1, CBLC, CBR1, CBR3, CBS, CCDC120, CCDC127, CCDC15, CCDC6, CCDC69, CCDC71, CCDC85C, CCDC9B, CCL3, CCL4, CCR1, CCR5, CCR7, CCSER2, CD109, CD163, CD164L2, CD1E, CD300A, CD300LF, CD80, CD82, CD86, CDC42BPB, CDC42BPG, CDH4, CDIN1, CDK19, CDT1, CEBPA, CELSR2, CENPT, CENPU, CEP170B, CERS3, CFAP45, CFAP73, CHFR, CHI3L2, CHMP1A, CHP1, CHRNA3, CHTF8, CIAPIN1, CIBAR1, CIBAR2, CIPC, CITED4, CLASP2, CLCA2, CLEC12A, CLEC4A, CLIC3, CLIP1, CLIP4, CLMB, CLN8, CLTB, CLUH, CLVS1, CMKLR1, CNKSR3, CNOT1, CNOT10, CNOT9, CNP, CNPPD1, CNTN1, CNTNAP3B, CNTNAP3C, COG4, COL11A1, COL5A2, COMMD7, COMT, COMTD1, COPG2, COPS3, COQ4, CPEB2, CPO, CPTP, CRABP2, CRIP2, CRLF1, CRMP1, CROT, CRYBG1, CRYBG3, CSF2RB, CSNK1A1, CSRP2, CTDSPL, CTHRC1, CTNNB1, CTNNBIP1, CTTN, CWH43, CXCL10, CXCL11, CXCL13, CXCL14, CXCL2, CXCL3, CXCL9, CXCR3, CXCR4, CXXC1, CXXC5, CYB561, CYB5A, CYB5R2, CYFIP1, CYP24A1, CYP26A1, CYP2E1, CYP4B1, CYP4F22, CYP7B1, CYSRT1, CYTH4, CYTIP, DAAM1, DALRD3, DAPK2, DBNL, DCTD, DCTN2, DCTN3, DDX19A, DDX60L, DEAF1, DEFB4B, DEGS2, DENND3, DENND4C, DGAT2, DGCR2, DHCR24, DHCR7, DHRS1, DHRS4, DHTKD1, DHX30, DHX32, DHX38, DIP2A, DIP2B, DLEU7, DLG5, DLX2, DLX3, DMXL1, DNAJA2, DNAJB1, DNAJB2, DNAJC9, DNASE1L2, DNASE2, DNER, DNM3, DOCK1, DOCK3, DOCK6, DOCK9, DOP1A, DRAP1, DSC2, DSP, DTX1, DUOX1, DUOXA1, DUSP7, DVL1, DVL2, DYNC1LI1, DYNC2I2, E2F1, E2F2, E2F3, EAF1, EBP, EBPL, ECHS1, EDC4, EEF1A1, EEF1D, EEF1G, EEF2, EFNA3, EFNA5, EFS, EHF, EIF2AK2, EIF2B1, EIF3C, EIF3CL, EIF3F, EIF3K, EIF3L, EIF4B, EIF4EBP2, EIF4G2, EIF5, EIF5AL1, EIF6, ELAC2, ELF5, ELL2, ELOA, ELOVL1, ELOVL2, ELOVL4, EMILIN2, EMILIN3, EML1, EMP2, ENDOU, ENOX2, EPB41L4A, EPG5, EPGN, EPHA1, EPHA4, EPHB6, EPHX3, EPM2AIP1, EPN2, EPN3, EPS15L1, EPS8L1, EPS8L2, ERBB2, ERC2, ERCC3, ERG28, ESRP2, ESYT3, ETF1, ETFB, EVI2B, EVI5L, EVPL, EVPLL, EXOC3, EXOC6B, EXOSC7, F12, FAABTP, FAAP100, FABP5, FAF1, FAHD1, FAM110C, FAM193B, FAM219B, FAM43A, FANK1, FAP, FARP2, FASN, FBXO2, FBXO42, FBXO9, FBXW11, FBXW9, FCER1G, FCGR2A, FDFT1, FDPS, FGF11, FGF12, FGFBP1, FGFR3, FGR, FH, FHDC1, FHIP1A, FIBP, FKBP11, FKBP8, FLVCR2, FOXD1, FOXN1, FPR3, FRMD4B, FRMD8, FRY, FTH1, FTL, FYCO1, FZD1, FZD10, FZD2, GALK1, GAMT, GAS2L1, GAS7, GATD1, GBP6, GCA, GCLM, GCNT4, GCOM1, GDPD3, GEMIN4, GFOD2, GGT5, GID4, GID8, GINS3, GJB2, GJB5, GJB6, GLTP, GM2A, GMPPB, GNA15, GNAI1, GNB2, GNB5, GOT2, GPAA1, GPC1, GPLD1, GPR141, GPR153, GPR157, GPR85, GPSM1, GPT2, GPX3, GRHL1, GRHL3, GRIP2, GRK2, GSAP, GSTA4, GTF2I, GTF2IRD1, GTF3A, GTF3C1, GTSF1, GUK1, H2AX, H3C6, HACL2, HAUS5, HAVCR2, HCLS1, HCST, HDAC3, HDAC4, HDAC5, HEATR3, HECTD1, HELB, HERC3, HES5, HIP1R, HIPK1, HIRA, HK1, HK3, HMGCR, HMOX2, HNRNPL, HOMER2, HOPX, HOXA5, HOXA6, HRAS, HRNR, HSD17B1, HSD17B10, HSD17B14, HSD17B7, HSPA4L, HSPB1, HSPB8, HTRA4, HYAL1, ICAM1, ICMT, IDH2, IFFO2, IFIT1, IFIT2, IFRD2, IFT46, IGF2BP3, IGFL1, IGLON5, IL10, IL10RA, IL12RB1, IL17RC, IL18RAP, IL20RA, IL21R, IL27RA, IL2RA, IL2RB, IL2RG, IL32, IL36R, IL4I1, IL7R, ILKAP, IMP3, IMPDH2, INKA1, INTS5, INTU, IP6K1, IPPK, IRS1, ISG20, ISL1, ITGAX, ITM2B, IZUMO4, JAK3, JMJD7, JMY, JOSD2, JUP, KANK1, KAT2B, KAT8, KATNB1, KCND3, KCNK6, KCNK7, KCNMB3, KCTD1, KCTD11, KCTD15, KCTD2, KIAA0513, KIAA1671, KIF13A, KIF1B, KIF1C, KIF26A, KIFC2, KLF4, KLF8, KLHL18, KLHL25, KLK10, KLK11, KLK12, KLK13, KLK5, KLK7, KLK8, KLK9, KLRD1, KMT5A, KRT16, KRT23, KRT6A, KRT6C, KRT80, KRT9, LAD1, LAG3, LAMB3, LAMC2, LCMT1, LCMT2, LCP2, LDAF1, LEMD1, LGALS7B, LGALSL, LILRB4, LIN7B, LLGL1, LMNA, LOXL2, LPIN3, LRATD1, LRBA, LRCH3, LRP10, LRP11, LRRC20, LRRC56, LRRC8A, LRSAM1, LSS, LY6D, LY6G6C, LY96, LYNX1, LYPD3, LYSMD4, MAB21L3, MAB21L4, MACROH2A1, MAEA, MAGI1, MAML3, MAP1LC3A, MAP2, MAP2K2, MAP3K4, MAP3K6, MAP3K9, MAP4, MAPK1, MAPK13, MAPK7, MAPKAPK3, MAST4, MAU2, MBD3, MBNL2, MCAT, MCC, MCM6, MCRS1, MCUB, ME1, MED18, MED27, MED8, MESP2, METAP1, METRNL, METTL9, MFAP2, MFSD11, MFSD6, MGMT, MIB2, MICALL1, MID2, MIEF2, MIMS2, MINDY1, MINK1, MIOS, MKNK2, MKRN2, MKRN2OS, MLH1, MMAB, MMP12, MMP9, MON1A, MORC4, MPP7, MPRIP, MPZL2, MPZL3, MREG, MROH2A, MRPL37, MRPS25, MRPS27, MS4A6A, MSR1, MSX2, MTA2, MTA3, MTCL1, MTMR1, MTMR3, MTO1, MUC15, MVB12A, MVD, MVK, MXI1, MYCBP2, MYCL, MYL5, MYO18A, MYO1F, MYO9A, MZT2A, MZT2B, N4BP3, NAA80, NADSYN1, NAPA, NATD1, NAV2, NBEAL2, NCAPD3, NCCRP1, NCK2, NCOA4, NCS1, NDEL1, NDFIP2, NDOR1, NDRG2, NDRG4, NDST1, NDUFAF3, NDUFAF8, NDUFS8, NEBL, NELFA, NF2, NFAM1, NFASC, NFRKB, NGEF, NHLH2, NIBAN2, NIPAL4, NISCH, NKPD1, NLRP2, NLRX1, NMU, NOA1, NOS1, NOTCH2, NPBWR1, NPHP4, NSDHL, NSG1, NSMCE1, NT5DC2, NTS, NUAK2, NUBP2, NUDT5, NUDT8, NUMA1, NUP88, NXN, NXT1, OLR1, OSBPL2, OTUB1, OTUB2, OVOL1, OXCT1, P2RY2, P4HB, PABPC3, PAFAH1B1, PAIP2B, PAK6, PALMD, PAQR6, PAQR7, PARD3, PARD6A, PARD6G, PARG, PATL2, PCDHB13, PCED1B, PCYOX1, PCYT2, PDCD1LG2, PDE7A, PDLIM4, PDZK1IP1, PERM1, PERP, PEX3, PFKP, PGAM2, PGAM4, PGAP2, PGBD5, PGLS, PGLYRP4, PGM2, PHGDH, PHLDB3, PHLPP1, PHYHD1, PHYHIP, PI3, PI4K2A, PIDD1, PIH1D1, PIK3C2B, PIK3R2, PIM1, PIM2, PINK1, PITHD1, PITPNA, PITPNM3, PITX1, PKIA, PKP3, PLA2G3, PLA2G4D, PLA2G4F, PLA2G7, PLA2R1, PLCB3, PLCD1, PLCD4, PLCH2, PLD2, PLEK, PLEKHG1, PLEKHG5, PLEKHH3, PLEKHM2, PLK2, PLRG1, PLXNB1, PMF1, PMM1, PMVK, PNKP, PNPLA1, POLB, POLD2, POLDIP2, POLE3, POLR1D, POLR2C, POMGNT2, POP7, POR, POSTN, PPA2, PPIA, PPL, PPM1L, PPME1, PPP1CA, PPP1R14B, PPP1R37, PPP1R7, PPP2CA, PPP2R1A, PPP2R2B, PPP2R2C, PPP2R5A, PPP2R5B, PPP4C, PPP6R1, PRADC1, PRDX2, PRELID1, PRKAR2A, PRKCH, PRKCZ, PROM2, PRPF19, PRPF8, PRRG4, PRRX1, PRRX2, PRSS27, PRSS3, PRXL2A, PSMC5, PSMD1, PSMD6, PSORS1C2, PTGES2, PTGIR, PTK6, PTP4A3, PTPN13, PTPN20, PTPRA, PTPRZ1, PTX3, PUSL1, PXDN, PXMP4, PXN, PYCARD, QARS1, QSOX1, RAB24, RAB25, RAB27B, RAB30, RAB3D, RAB5B, RABGEF1, RABGGTA, RACK1, RAE1, RAET1E, RAET1G, RAF1, RALGAPA1, RALGDS, RANBP10, RANGAP1, RAPGEFL1, RARG, RASAL1, RASGRP1, RASSF1, RASSF4, RBM15B, RCAN3, RCC2, RCOR1, RDH12, RDH13, RDH16, RER1, REV1, RFC2, RFX2, RGS12, RGS14, RGS18, RHBDF1, RHCG, RHOD, RHOF, RIMS3, RIN1, RIPK4, RMND5B, RNASEH2C, RNF11, RNF126, RNF167, RNF185, RNF187, RNF20, RNF222, RNF223, RNF225, RNH1, RPA1, RPL13, RPL13A, RPL18A, RPL23A, RPL29, RPL3, RPL39, RPL4, RPL7A, RPLP0, RPLP1, RPS12, RPS15, RPS16, RPS2, RPS28, RPS3, RPS3A, RPS5, RPS6KA4, RPS6KB2, RPS8, RPSA, RPUSD4, RRAGA, RRAGD, RRM1, RSRC1, RTL8B, RTL8C, RTN3, RUFY1, RUNX3, RXRA, S100A16, S100A7, S100A9, SACK1C, SACK1D, SACK1F, SACK1G, SAMD1, SAMSN1, SASH1, SBF1, SCAP, SCAPER, SCD, SCD5, SCEL, SCFD2, SCNN1G, SCRIB, SDR16C5, SDR42E1, SDR9C7, SEC14L2, SEC24C, SELENOW, SEMA3F, SEMA4D, SEPTIN8, SERINC5, SERPINB13, SERPINB3, SERPINB4, SERPINB5, SERPINB8, SERPINH1, SETD3, SFN, SFTPD, SFXN5, SGPP2, SGSM2, SGTA, SH3GL1, SH3GLB2, SH3RF2, SHISA2, SHMT1, SHPK, SHQ1, SIGLEC1, SIGLEC10, SIGLEC14, SIK3, SIRPB2, SIRT2, SIRT7, SIVA1, SIX4, SLAMF8, SLBP, SLC10A3, SLC15A3, SLC16A5, SLC16A6, SLC16A7, SLC19A2, SLC1A3, SLC20A2, SLC22A15, SLC22A23, SLC22A4, SLC24A3, SLC25A1, SLC25A10, SLC25A11, SLC25A3, SLC25A51, SLC27A4, SLC34A1, SLC34A3, SLC35E4, SLC35F2, SLC39A9, SLC44A2, SLC49A3, SLC5A10, SLC61A1, SLC66A1, SLC66A2, SLC6A11, SLC6A12, SLC6A9, SLC7A1, SLC7A7, SLCO2B1, SLIT1, SLURP1, SMARCC1, SMIM5, SMO, SMPDL3A, SNAP25, SNCG, SNPH, SNTA1, SNX10, SNX12, SNX19, SNX33, SOAT1, SOX21, SPACA9, SPAG17, SPATA18, SPATA6L, SPI1, SPIB, SPINK5, SPNS3, SPOCK2, SPPL3, SPRR2A, SPRR2F, SPSB3, SPTAN1, SPTBN2, SPTBN5, SPTLC3, SPTSSB, SREBF1, SRF, SRRD, SRRM3, SSH3, SSNA1, SSTR3, SSU72, ST3GAL6, STIM1, STK11IP, STK24, STK25, STX10, SUCNR1, SULT2B1, SUMF1, SYTL1, TACC2, TADA2B, TADA3, TAS1R3, TATDN2, TBC1D10A, TBC1D10B, TBC1D3C, TBC1D3D, TBC1D3K, TBC1D3L, TBC1D5, TBX6, TCAF2, TCHP, TEAD2, TEC, TECR, TEDC1, TENT5B, TERF2IP, TET2, TEX2, TEX264, TFDP1, TFEC, TGFBI, TGM1, TGM3, TGM5, THAP11, THAP4, THEM5, THEMIS2, THOC6, THRB, THSD4, TIAM1, TIMP1, TLCD3A, TLR1, TLR4, TLR8, TM7SF2, TMBIM1, TMED3, TMEM117, TMEM134, TMEM140, TMEM154, TMEM160, TMEM18, TMEM184A, TMEM185A, TMEM191B, TMEM203, TMEM218, TMEM222, TMEM245, TMEM250, TMEM254, TMEM39A, TMEM40, TMEM43, TMEM45A, TMEM45B, TMEM52B, TMEM54, TMEM63C, TMEM64, TMEM79, TMEM80, TMPRSS11F, TMPRSS13, TNFRSF25, TNFSF14, TNKS2, TNNT2, TNS3, TOLLIP, TOM1L2, TOMM40L, TP53RK, TPD52L1, TPGS2, TPPP3, TPRG1, TPRG1L, TRAF1, TRAF7, TRAFD1, TRAK1, TREX2, TRIM16, TRIM29, TRIM62, TRIM7, TRIR, TRMT44, TRPS1, TRPV1, TRPV3, TSNAXIP1, TSPAN5, TSPO, TSPYL1, TTC7A, TTLL11, TTLL4, TUBA1A, TUBA1C, TUBA4A, TUBB6, TUBG1, TUBG2, TYRO3, TYROBP, TYW1B, UBAC1, UBE2G1, UBE2J2, UBE3D, UBL7, UBR3, UBTD1, UCHL3, UFSP2, ULK3, UNC119B, UNC13D, UNC45A, UNC5B, USH1G, USP18, USP19, USP35, USP38, USP4, USP46, USP7, VANGL1, VASN, VCP, VPS13D, VPS26B, VPS28, VPS35L, VSIG10L, VSIG8, VSNL1, WASF3, WDFY2, WDFY3, WDR41, WDR45B, WDR59, WDR72, WDR77, WDR82, WDR86, WIPF1, WNT10A, WNT16, WNT2, WNT7A, WRAP53, WWTR1, XKRX, XRCC5, YBX3, YOD1, YPEL3, YWHAQ, ZBTB47, ZBTB7B, ZC2HC1A, ZC3H12A, ZDHHC12, ZDHHC13, ZDHHC5, ZFAND2B, ZFP28, ZFYVE21, ZHX1, ZHX3, ZIK1, ZNF132, ZNF134, ZNF142, ZNF185, ZNF219, ZNF229, ZNF281, ZNF285, ZNF341, ZNF410, ZNF418, ZNF426, ZNF432, ZNF440, ZNF469, ZNF470, ZNF502, ZNF503, ZNF518B, ZNF524, ZNF530, ZNF561, ZNF570, ZNF584, ZNF585B, ZNF655, ZNF668, ZNF697, ZNF710, ZNF717, ZNF726, ZNF750, ZNF773, ZNF837, ZNF85, ZNHIT2, ZNRF1, ZRANB1, ZSCAN31, ZSWIM8, ZW10
